Paper: PMC13522826
Gene lists read by software from the paper's tables and supplementary files (Rummagene). Names were converted to human gene symbols, whatever the organism studied; row order is not kept.

Column: MCO2-7-e70959-s001.docx-1-GENE
Genes (7): USP11, NCOA4, OTUD3, METTL14, USP14, YTHDF1, USP30
